Paper: PMC11244267
Source: Rummagene, which extracts columns of genes from supplementary tables. Genes are given as human symbols even where the study used another organism, and not in the table's order.

Column: bnae003.nxml-Table_3-Gene
Genes (21): CHD7, FGF8, FGFR1, FSHB, GNRH1, GNRHR, IL17RD, KISS1R, KLB, LEP, LEPR, LHB, NDNF, PLXNA3, PROK2, PROKR2, SEMA3F, SOX10, TAC3, TACR3, WDR11

Column: bnae003.nxml-Table_4-Transcription_factor_of_pituitary_development
Genes (18): BRAF, FOXA2, GLI2, GLI3, HESX1, HID1, IGSF1, LHX3, LHX4, OTX2, PITX2, PNPLA6, POU1F1, PROP1, RNPC3, SOX2, SOX3, TBC1D32
